Paper: PMC13604742
Source: Rummagene, which extracts columns of genes from supplementary tables. Genes are given as human symbols even where the study used another organism, and not in the table's order.

Column: v1.xml-Table_1-Gene_Name
Genes (18): ANKRD36C, ATF6, PRCC, MAST4, NPIPB5, NR4A1, MTRF1L, GOLGB1, CCDC186, ZFPL1, HDGF, GIPC1, SMARCA5, KIF20B, KDM3A, CDS1, FAT1, HLA-C

Column: v1.xml-Table_2-Gene_Name
Genes (10): GOLGB1, ATF6, HDGF, CDS1, NPIPB5, FAT1, PRCC, MAST4, KDM3A, MTRF1L

Column: v1.xml-Table_4-Gene_Name
Genes (7): YOD1, MCM4, DPYSL2, CITED2, HNRNPA2B1, KIF20B, NR4A1
